Gene lists read by software from the paper's tables and supplementary files (Rummagene). Names were converted to human gene symbols, whatever the organism studied; row order is not kept.

Genes (67): ACACB, ADAMTS13, ADAMTSL4, ADGRA3, AKAP11, AKAP9, ANTXR2, AOC1, APOB, ATRN, B2M, BCHE, BST1, CCDC126, CFD, CHL1, CRP, CST3, DCD, DDB1, DSG2, F10, F9, FGB, FGL1, FKBP4, FUCA1, GRIP1, HLA-A, KLF11, KRT1, KRT10, KRT2, KRT6C, KRTDAP, LBP, LRG1, LRRFIP2, MCAM, MGLL, MGP, ORM1, ORM2, PAM, PEPD, PGLYRP2, PIGR, PLCG2, PON1, PON3, PROS1, PROZ, PSMA1, RECK, RPL4, RPS3A, SAA1, SERBP1, SERPINA1, SERPINA3, SOD3, SPP2, STXBP5, TNXB, TSPY2, VASN, VWF
Column: mbio.01585-25-s0001.docx-0-Label

Paper: PMC12505960
